Paper: PMC2360371
Source: Rummagene, which extracts columns of genes from supplementary tables. Genes are given as human symbols even where the study used another organism, and not in the table's order.

Column: 6603906x1.xls-Blad1-Gene_Symbol
Caption: Click here for additional data file
Genes (161): RDX, ACVR1, PUM3, STAM, HLA-E, FMO5, CENPE, TGM1, BTG2, HACL2, GATA6, ARHGDIB, DR1, SDC1, PEX19, ETS2, PON2, HSPD1, SRSF7, CAP2, APLP2, RPS6KA3, MED21, FLNA, PHYH, SOS2, SPIDR, ETV6, CTBP1, SLC11A2, PLPP3, IRX5, MAP2K4, EEA1, HDAC2, SLC20A1, MDP1, TYRP1, SLC4A4, IL6ST, DUT, HSPG2, PRRC2B, AP3B2, BTG1, CLIP1, GNG5, DTNA, ABCF2, ITPKB, FGF13, VCL, DYRK2, GYG1, H3-3B, RANBP2, IL15RA, NINJ1, CDC6, WEE1, PCK2, ABCA3, FUCA1, TTC1, TNFAIP2, ITGA6, RPL31, NEO1, AKAP1, FGA, PPP2R2B, FBN2, SOX9, SNAP23, PPIE, AP3D1, GMFB, CDS1, CDK16, FANCA, MADD, PRKCA, HSD3B1, ECHS1, SEMA3F, GNAL, TPD52, ALDOC, HTT, FXR2, AUH, ISG20, HCCS, BLNK, PSEN2, PBX3, PIK3R3, FGG, FYN, CD36, SLC35A2, RAB31, PAM, NXF1, PMP22, TAFAZZIN, GRK2, GBF1, LBP, DUSP5, MAP3K4, SREBF2, CDK5, GNB1, SREBF1, IL6, CUL5, S100P, BDNF, GPAA1, CBX3, IDH3G, VEGFA, UGP2, PHLDA1, AIMP1, FBN1, NCOA1, MAPK13, PTPN3, PCSK7, ILF3, BNIP1, TMSB10, KYNU, CD44, EIF4A1, TG, TMEM94, MUC1, FUT8, SEMA3C, ELK3, ALDH1A3, CCN1, DNAJB6, ORC3, SNRPD1, DDB2, HAX1, PRKACA, HNRNPA0, GAK, PPP1CA, NF2, ME1, PLAU, PPP3CB, CD59, RASA1, BCL9
